Paper: PMC4662212
Gene lists read by software from the paper's tables and supplementary files (Rummagene). Names were converted to human gene symbols, whatever the organism studied; row order is not kept.

Column: jbr-29-06-501.nxml--Unnamed_0
Caption: at C6, 8.0±0.8 mm at C7, 9.2±1.0 mm at T1, 10.6±1.2 mm at T2 (**Table 4**)  The distances between the CST and the midline and the distances between the LC and the midline at the level of the vertebraeLevelC3C4C5C6C7T1T2
Genes (5): C3 C4A C5 C6 C7
